Paper: PMC8666017
Source: Rummagene, which extracts columns of genes from supplementary tables. Genes are given as human symbols even where the study used another organism, and not in the table's order.

Column: 13040_2021_Article_284.nxml--Extreme_gradient_boosting
Caption: Table **2**  Top 20 ranking genes by feature importance for predicting RA and SLE in proposed modelsGene SymbolHLA-DQA1HLA-DRB1HLA-DQB1HLA-DRB5C6orf10
Genes (7): HLA-DQA1 HLA-DQB2 HLA-DRB5 NOTCH4 TSBP1 HLA-DRB1 HLA-DQB1

Column: 13040_2021_Article_284.nxml--Unnamed_5
Caption: Table **2**  Top 20 ranking genes by feature importance for predicting RA and SLE in proposed modelsGene SymbolHLA-DQA1HLA-DRB1HLA-DQB1HLA-DRB5C6orf10
Genes (5): HLA-DQA1 HLA-DRB1 HLA-DQB1 TSBP1 HLA-DRB5
